Source: Rummagene, which extracts columns of genes from supplementary tables. Genes are given as human symbols even where the study used another organism, and not in the table's order.

Genes (108): ACIN1, ACLY, ACSL3, ADNP, AHCYL1, AIFM1, ANLN, ANO6, ASPH, ATP2B1, ATP5MF-PTCD1, ATRX, ATXN2L, BCLAF1, BMS1, CALD1, CDC20, CEMIP2, CLPX, COL18A1, COPG1, CPM, CSTF1, CTTN, DDX21, DDX5, DLST, DNAJC1, DNTTIP2, DUT, EHD2, EIF3D, EPN2, ESF1, FNDC3B, FTSJ3, FXR2, GAR1, GLCE, GOLIM4, GPRC5A, GTF3C1, HMGA1, HNRNPA1, HNRNPA2B1, HNRNPD, HNRNPU, HSP90B1, HSPD1, IK, KRT18, KRT8, LAMC1, LARP7, LONP1, MAP1B, MAP4K5, MARCKSL1, MFGE8, MKI67, MORC2, MRPL46, NIPSNAP2, NOL8, NOP16, NOP2, PARN, PBXIP1, PPP1R12A, PRP4K, PSAP, PXN, RAI14, RALY, RANBP2, RPL17, RPL23, RPS11, RPS16, RPS19, RPS6, SCAF4, SCFD1, SELENOT, SIRT3, SLC25A3, SLC3A2, SLC7A11, SMARCA2, SPART, SPINT2, SPTBN1, SPTY2D1, SRC, STEAP3, TAF15, TENT4B, TIMM17A, TOP1, TOP2B, TOR1AIP1, TPP1, TRIP4, VANGL1, VPS72, ZC3H4, ZCCHC3, ZNF185
Column: spectrum.00921-22-s0002.xlsx-All_hits-Gene_Symbol

Genes (79): ACIN1, ACLY, ACSL3, ADNP, AHCYL1, AIFM1, ANO6, ASPH, ATP2B1, ATP5MF-PTCD1, ATRX, BMS1, CEMIP2, CLPX, COL18A1, COPG1, CPM, CSTF1, CTTN, DDX21, DLST, DNAJC1, DNTTIP2, EPN2, ESF1, FNDC3B, FTSJ3, FXR2, GAR1, GLCE, GOLIM4, GPRC5A, GTF3C1, HMGA1, HNRNPA2B1, HNRNPD, HNRNPU, HSP90B1, HSPD1, KRT18, LAMC1, LARP7, LONP1, MAP4K5, MRPL46, NOL8, NOP16, NOP2, PARN, PBXIP1, PRP4K, PXN, RAI14, RALY, RANBP2, RPL17, RPL23, RPS19, SCAF4, SCFD1, SIRT3, SLC25A3, SLC3A2, SLC7A11, SMARCA2, SPART, SPTBN1, SPTY2D1, SRC, STEAP3, TAF15, TENT4B, TOP1, TOP2B, TOR1AIP1, TPP1, VANGL1, VPS72, ZC3H4
Column: spectrum.00921-22-s0002.xlsx-Direct_targets_RANKING-Gene_Symbol

Genes (31): ANLN, ATXN2L, BCLAF1, CALD1, CDC20, DDX5, DUT, EHD2, EIF3D, HNRNPA1, HNRNPU, IK, KRT18, KRT8, MAP1B, MARCKSL1, MFGE8, MKI67, MORC2, NIPSNAP2, PPP1R12A, PSAP, RPS11, RPS16, RPS6, SELENOT, SPINT2, TIMM17A, TRIP4, ZCCHC3, ZNF185
Column: spectrum.00921-22-s0002.xlsx-Indirect_targets_RANKING-Gene_Symbol

Paper: PMC9431242
